Gene lists read by software from the paper's tables and supplementary files (Rummagene). Names were converted to human gene symbols, whatever the organism studied; row order is not kept.

Genes (6): DRC9, EPHA5, EZH2, PPP2R5E, RCAN1, RND3
Column: fmolb-08-743012.nxml--Unnamed_0
Caption: (2−△△Ct) (Zhou et al., 2018). Primer sequences used in the study are described in **Table 3**  Primer sequences for RT-qPCREZH2IQCGRCAN1RND3PPP2R5EEPHA5

Paper: PMC8591037
